Paper: PMC10800494
Gene lists read by software from the paper's tables and supplementary files (Rummagene). Names were converted to human gene symbols, whatever the organism studied; row order is not kept.

Column: fbioe-11-1324424.nxml-TABLE_2-Marker
Genes (5): PTPRC, CD34, THY1, CD19, NT5E
